Paper: PMC4755828
Gene lists read by software from the paper's tables and supplementary files (Rummagene). Names were converted to human gene symbols, whatever the organism studied; row order is not kept.

Column: nihms741419.nxml--Chromodomain; nihms741419.pdf-0-Chromodomain
Caption: to UNC4195 on the array and subsequently quantified the affinity for UNC3866 by ITC (**Table 1**)  Quantitative analysis of UNC3866 binding to CBX and CDY chromodomains by ITCKd's are reported as the average of at least 2 replicates ± the standard deviationCBX2CBX4CBX6CBX7CBX8CDY1CDYL1bCDYL2
Genes (7): CBX2, CBX4, CBX6, CBX7, CBX8, CDY1, CDYL2

Column: NIHMS741419-supplement-1.pdf-9-Unnamed_0
Caption: interact with other quaternary ammonium binding proteins at concentrations up to 30 μM (see **Supplementary Results, Supplementary Fig. 1**)
Genes (9): ASH1L, ATAD2, BAZ1A, BAZ1B, BAZ2A, BAZ2B, BRD1, BRD7, BRD9

Column: NIHMS741419-supplement-1.pdf-15-Protein
Caption: interact with other quaternary ammonium binding proteins at concentrations up to 30 μM (see **Supplementary Results, Supplementary Fig. 1**)
Genes (8): CBX7, L3MBTL1, L3MBTL3, MBTD1, PHF1, PHF19, PHF23, UHRF1

Column: NIHMS741419-supplement-1.pdf-18-Unnamed_0
Caption: interact with other quaternary ammonium binding proteins at concentrations up to 30 μM (see **Supplementary Results, Supplementary Fig. 1**)
Genes (6): KDM3A, KDM4C, KDM5B, KDM5C, KDM5D, KDM6B
